Source: Rummagene, which extracts columns of genes from supplementary tables. Genes are given as human symbols even where the study used another organism, and not in the table's order.

Genes (19): CCL11, CDCP1, CD40, CCL4, CSF1, CD244, CCL28, CD6, CCL19, CD8A, CCL25, CCL20, ADA, CST5, CD5, AXIN1, CCL3, CX3CL1, CCL23
Column: mmc2.pdf-2-Unnamed_0

Genes (19): FGF19, DNER, CXCL10, CXCL9, IL10RB, CXCL1, IL18, CXCL6, IL17A, IL20RA, IFNG, GDNF, CXCL5, IL10RA, CXCL11, IL12B, IL10, HGF, S100A12
Column: mmc2.pdf-3-Unnamed_0

Genes (21): CD274, CCL2, IL6, LTA, TGFA, TNFRSF11B, TNF, SIRT2, NTF3, IL7, KITLG, TNFSF14, OSM, LIFR, STAMBP, CCL8, MMP10, CXCL8, TNFRSF9, CCL13, SULT1A1
Column: mmc2.pdf-4-Unnamed_0

Genes (63): IL7, CCL19, CX3CL1, CD8A, S100A12, CCL20, CD40, LIFR, SULT1A1, CST5, CCL28, IL18, CCL13, FGF19, HGF, CXCL6, NTF3, TNF, CD274, CXCL1, TNFSF14, IL12B, TNFSF10, KITLG, CCL2, AXIN1, TNFSF12, VEGFA, IL17A, CCL23, CCL25, OSM, ADA, CXCL10, MMP10, GDNF, TNFRSF9, IL6, TNFSF11, CXCL5, CSF1, CCL4, IFNG, CD5, CXCL9, CCL3, IL20RA, IL10, CD6, CXCL8, TNFRSF11B, IL10RB, IL10RA, CD244, CXCL11, LTA, CCL11, CCL8, SIRT2, CDCP1, TGFA, STAMBP, DNER
Column: mmc3.xlsx-M1_HC_vs_ANatyp-AN-Main_Model_1_Comparison_of_results_for_HC_vs_AN_atyp-AN; mmc3.xlsx-M1_HC_vs_AN_vs_atyp-AN-Unnamed_1; mmc3.xlsx-M1_BMI_z-score-Main_Model_1_Associations_with_BMI_z-score; mmc3.xlsx-M2_HC_vs_ANatyp-AN-Main_Model_2_Comparison_of_results_for_HC_vs_AN_atyp-AN; mmc3.xlsx-M2_HC_vs_AN_vs_atyp-AN-Unnamed_1; and 19 more

Paper: PMC11233894
